Gene lists read by software from the paper's tables and supplementary files (Rummagene). Names were converted to human gene symbols, whatever the organism studied; row order is not kept.

Genes (14): ASXL2, BCOR, BCORL1, BRAF, BRCC3, CBL, CBLB, CEBPA, CREBBP, CSF3R, CTCF, CUX1, DNMT3A, EED
Column: 41467_2024_54443_MOESM1_ESM.pdf-0-ASXL1

Genes (14): ETNK1, ETV6, EZH2, FLT3, GATA2, GNAS, GNB1, IDH1, IDH2, IKZF1, JAK2, KDM6A, KIT, KRAS
Column: 41467_2024_54443_MOESM1_ESM.pdf-0-EP300

Genes (14): NF1, NPM1, NRAS, NXF1, PDS5B, PHF6, PHIP, PPM1D, PRPF40B, PRPF8, PTPN11, RAD21, RUNX1, SETBP1
Column: 41467_2024_54443_MOESM1_ESM.pdf-0-MPL

Genes (14): SETDB1, SF3B1, SMC1A, SMC3, SRCAP, SRSF2, STAG2, SUZ12, TET2, TP53, U2AF1, U2AF2, WT1, YLPM1
Column: 41467_2024_54443_MOESM1_ESM.pdf-0-SETD2

Genes (20): ASXL1, BCOR, CREBBP, CUX1, DNMT3A, EP300, KDM6A, NF1, PDS5B, PPM1D, PRPF40B, SETD2, SF3B1, SMC3, SRCAP, TET2, TP53, YLPM1, ZBTB33, ZNF318
Column: 41467_2024_54443_MOESM4_ESM.xlsx-Supplementary_Figure_1-Panel_A

Genes (61): ASXL1, ASXL2, BCOR, BCORL1, BRAF, BRCC3, CBL, CBLB, CEBPA, CREBBP, CSF3R, CTCF, CUX1, DNMT3A, EED, EP300, ETNK1, ETV6, EZH2, GATA2, GNAS, GNB1, IDH1, IDH2, IKZF1, JAK2, KDM6A, KIT, KRAS, MPL, NF1, NRAS, NXF1, PDS5B, PHF6, PHIP, PPM1D, PRPF40B, PRPF8, PTPN11, RAD21, RUNX1, SETBP1, SETD2, SETDB1, SF3B1, SMC1A, SMC3, SRCAP, SRSF2, STAG2, STUB1, SUZ12, TET2, TP53, U2AF1, WT1, YLPM1, ZBTB33, ZNF318, ZRSR2
Column: 41467_2024_54443_MOESM4_ESM.xlsx-Supplementary_Figure_2-Panel_A

Paper: PMC11584845
